Source: Rummagene, which extracts columns of genes from supplementary tables. Genes are given as human symbols even where the study used another organism, and not in the table's order.

Genes (52): VWA5A CREBBP ZC3H18 ESPL1 XYLT2 ITPR3 COL7A1 ADAMTS4 WDR7 MCC CCM2L OBSCN CXXC1 MUC16 HYDIN COL20A1 EPPK1 JCAD FMN2 CCDC18 ATM TNRC6A MSH3 SCAF1 ZBED4 ZNF569 RAI1 ZNF609 FBXW7 ABCB5 UNC13B TMPO ELOA COL5A2 RIMS2 CEP95 DICER1 SPEG SEMA5A AR INTS1 HECA SVIL BICD1 ARHGEF15 LARGE2 CARD11 ZNF462 SPATA31D1 EXO1 JUP COL15A1
Column: Table_3.XLSX-工作表1-Gene
Caption: In total, 52 genes were identified with most striking difference (EBT, p < 0.20) (**Supplementary Table S3**)  Click here for additional data file

Genes (20): ADAM22 TDRKH GPATCH2L PKD1L1 SPAG9 ADGRD1 BLTP2 SMAD4 KDM5B MUC16 MPDZ PTPRT VPS13A MBNL2 MYBPC3 BRCA2 PTPN14 TRPC6 APC ATP10A
Column: Table_6.DOCX-0-Gene
Caption: ≥5% mutation rate differences between prognostic groups for both cohorts with the same direction (**Supplementary Table S6**)  Click here for additional data file

Paper: PMC7479248
